Paper: PMC9214859
Source: Rummagene, which extracts columns of genes from supplementary tables. Genes are given as human symbols even where the study used another organism, and not in the table's order.

Column: Table4.xlsx-Reads-gene; Table5.xlsx-Reads-gene; Table6.xlsx-Reads-gene
Caption: Click here for additional data file
Genes (50): ARHGAP10, ARIH1, ASH1L, CACNA1C, CNOT6L, CREBRF, DCUN1D4, EHBP1, ELF2, ERBIN, ESRRG, EVI5, GBE1, GIGYF2, HIPK3, KLHL24, LCOR, LRCH1, MAN2A1, MAPKAP1, METTL9, MKLN1, MLIP, MTHFD2L, MYOCD, MYPN, NSD2, PAN3, PHF21A, PMS1, PPM1B, PPP1R12B, PSD3, PTPRM, PUM1, QKI, RBM33, RRAS2, RSRC1, SLC35F5, SLC8A1, UBE2D2, UBR3, UNC13B, UXS1, ZEB1, ZFX, ZMYND11, ZNF148, ZNF292

Column: Table4.xlsx-Reads-circRNA; Table4.xlsx-RPM-circRNA; Table4.xlsx-CLR-circRNA; Table5.xlsx-Reads-circRNA; Table5.xlsx-RPM-circRNA; and 4 more
Caption: Click here for additional data file
Genes (44): ARIH1, ASH1L, CACNA1C, CNOT6L, CREBRF, DCUN1D4, ELF2, ERBIN, ESRRG, EVI5, GBE1, GIGYF2, HIPK3, KLHL24, LCOR, LRCH1, MAN2A1, MAPKAP1, METTL9, MKLN1, MLIP, MTHFD2L, MYPN, NSD2, PAN3, PHF21A, PMS1, PPM1B, PPP1R12B, PSD3, PTPRM, PUM1, RBM33, RRAS2, RSRC1, SLC35F5, UBE2D2, UBR3, UXS1, ZEB1, ZFX, ZMYND11, ZNF148, ZNF292

Column: Table2.xlsx-Tabelle1-Gene
Caption: Click here for additional data file
Genes (48): ARHGAP10, ARIH1, ASH1L, CACNA1C, CNOT6L, CREBRF, DCUN1D4, EHBP1, ELF2, ERBIN, ESRRG, EVI5, GBE1, GIGYF2, HIPK3, KLHL24, LCOR, LRCH1, MAN2A1, MAPKAP1, METTL9, MKLN1, MLIP, MTHFD2L, MYOCD, MYPN, NSD2, PAN3, PHF21A, PMS1, PPM1B, PPP1R12B, PSD3, PTPRM, PUM1, QKI, RBM33, RRAS2, RSRC1, SLC35F5, UBE2D2, UBR3, UNC13B, UXS1, ZEB1, ZFX, ZMYND11, ZNF148

Column: Table1.xlsx-Tabelle1-target
Caption: Click here for additional data file
Genes (49): ARHGAP10, ARIH1, ASH1L, CACNA1C, CNOT6L, CREBRF, DCUN1D4, EHBP1, ELF2, ERBIN, ESRRG, EVI5, GBE1, GIGYF2, HIPK3, KLHL24, LCOR, LRCH1, MAN2A1, MAPKAP1, METTL9, MKLN1, MLIP, MTHFD2L, MYOCD, MYPN, NSD2, PAN3, PHF21A, PMS1, PPM1B, PPP1R12B, PSD3, PTPRM, PUM1, QKI, RBM33, RRAS2, RSRC1, SLC35F5, UBE2D2, UBR3, UNC13B, UXS1, ZEB1, ZFX, ZMYND11, ZNF148, ZNF292
